Gene lists read by software from the paper's tables and supplementary files (Rummagene). Names were converted to human gene symbols, whatever the organism studied; row order is not kept.

Genes (13): ANO10, COQ8A, GRM1, RUBCN, SPTBN2, STUB1, SYNE1, SYT14, TPP1, VPS13D, WASF3, WWOX, ZNF592
Column: v1.xml-Table_1-Unnamed_0

Genes (13): COQ8A, GRM1, RUBCN, SETX, SPTBN2, STUB1, SYNE1, SYT14, TPP1, VPS13D, WASF3, WWOX, ZNF592
Column: v1.xml-Table_1-Gene

Genes (22): AFG3L2, ATXN1, ATXN10, ATXN7, CACNA1A, DAB1, EEF2, ELOVL4, FGF14, ITPR1, KCNC3, KCND3, NOP56, PDYN, PNPT1, PPP2R2B, PRKCG, TGM6, TMEM240, TTBK2, TWNK, VPS13D
Column: v1.xml-Table_2-Name

Paper: PMC4251489
